Paper: PMC12552689
Gene lists read by software from the paper's tables and supplementary files (Rummagene). Names were converted to human gene symbols, whatever the organism studied; row order is not kept.

Column: 41420_2025_Article_2649.nxml-Table_2-Target_gene
Genes (14): ZEB1, PTEN, ACSL4, THBS1, TSC1, DNAJB9, ELF5, COL4A1, ATG7, NOX4, BCL2L1, CHD8, MMP19, SP1

Column: 41420_2025_Article_2649.nxml-Table_3-Target_gene
Genes (29): C1QTNF6, NOX4, SEMA3A, FKBP5, PTEN, CYBB, MLLT1, SRC, MEF2D, SIRT1, RC3H1, TREM1, TWIST1, SNAI2, ADAMTS1, TLR4, CYCS, LRP6, TNF, NLRP3, RECK, STAT6, TLR7, MMP9, PIK3R2, GMFB, BSG, FGF2, TRAF6
